Paper: PMC5075212
Source: Rummagene, which extracts columns of genes from supplementary tables. Genes are given as human symbols even where the study used another organism, and not in the table's order.

Column: 12916_2016_715_MOESM1_ESM.docx-0-Gene
Genes (9): ABCB1, ABCG2, ALDH1A1, ALDH2, CD44, CD47, GAPDH, KRT14, SOX2
